Paper: PMC2945828
Gene lists read by software from the paper's tables and supplementary files (Rummagene). Names were converted to human gene symbols, whatever the organism studied; row order is not kept.

Column: v1.xml-Table_1-Gene
Genes (5): BTK, TAF1, LDLRAP1, NF2, HLA-A
